Paper: PMC4655458
Source: Rummagene, which extracts columns of genes from supplementary tables. Genes are given as human symbols even where the study used another organism, and not in the table's order.

Column: 12967_2015_722_MOESM5_ESM.docx-0-Code_No
Genes (8): DLC1, BRCA1, CDH13, CDKN2A, TIMP3, ESR1, SCGB3A1, CDKN2B
